Gene lists read by software from the paper's tables and supplementary files (Rummagene). Names were converted to human gene symbols, whatever the organism studied; row order is not kept.

Genes (9): CD27, CD274, CSF2, HAVCR2, IL13, IL2, IL6, TIGIT, TNFRSF4
Column: cancers-14-05697.nxml--Marker
Caption: immune components including interferon γ, IL6, IL1β, IL2, TNFα, PD-1, PD-L1, OX40 and OX40L (**Table 1**)  Elevated RAD51 expression is commensurate with immune dysregulation. RAD51 expression was evaluated for correlation with various immune components involved in inflammation and cellular immunity in Esophageal adenocarcinoma (dataset; GSE13898). Elevated RAD51 expression correlated with increased expression of various immune componentsGMCSFIFNγIL6IL1βIL2TNFαIL13OX40OX40LTIGITPD-L1PD1TIM3HLADRACD27

Paper: PMC9688595
